Paper: PMC3261708 (part 1 of 2)
Gene lists read by software from the paper's tables and supplementary files (Rummagene). Names were converted to human gene symbols, whatever the organism studied; row order is not kept.

Column: msb201167-s8.xls-S7-Unnamed_4
Caption: Supplementary Table S7
Genes (27): NFKB1, UBQLN1, IKBKG, TGM2, STAT3, CCND3, TNIP2, EP300, MDM2, HIVEP1, SGTA, SMAD3, POT1, TXN, PRDX4, KRT18, MYD88, CDKN1A, BAG6, KPNA2, RPS6KA5, CDC25A, ETV5, BAD, YY1, SMAD4, MYC

Column: msb201167-s10.xls-S9-Table_S9_Crosstalk_proteins_between_different_KEGG_signaling_pathways
Caption: Supplementary Table S9
Genes (134): CEBPE, HNRNPC, COPB1, HCK, GPRASP2, TANK, ISL1, CD81, POLR1H, BIK, BIRC3, SHANK3, EEF1D, XRCC6, PRKAB2, PLA2G12A, DNAJB4, RNF31, MSTO1, CSNK2B, PHC2, GIT2, LAMB2, TGM2, UBQLN1, TGFB1I1, CDK4, TPD52, HPD, RPA1, LMO2, YWHAQ, HRG, BHLHE40, CPTP, RCVRN, SIPA1, APOB, PLSCR1, ACTN1, PRRG4, TNS2, TAB2, TRAF3, BAG6, NEK6, CFLAR, RIPOR2, SULT2A1, RCN3, FBLN1, GRN, EPS8, FNTA, ATF4, NR0B2, HAX1, VWF, HNRNPK, GAMT, KEAP1, BATF2, KPNA2, RPL7A, POLR1D, TRAF6, SNRPD3, PHF11, LNX1, HSD17B4, KRT18, RPL27, CCR5, RXRA, NUCB1, ETV5, CCND3, HK3, ELOC, SAV1, TXNDC11, RGS2, SMAD4, CASK, MDFIC, PIN1, HP, TNIP1, CDC25A, NUCB2, SPOP, LBP, YY1, BICD1, ARFIP2, TNIP2, TXN, YWHAZ, SGTA, MORC4, CTPS2, SUPT20H, POLR2G, GLUD1, FTH1, RBBP8, GAA, HIVEP1, MPRIP, PLG, AOX1, STAT3, SIAH1, NT5C3A, STX11, SNX2, TRAF5, SAE1, NR4A1, ESRRA, NUMBL, FN1, NHSL3, NFKBIZ, KHDRBS1, BUD31, RARG, SERTAD1, PSMA3, RIOK2, AMBP, DIABLO, UBE2I, CORO1A

Column: msb201167-s10.xls-S9-Unnamed_2
Caption: Supplementary Table S9
Genes (104): ACVR1B, NTRK2, HSPA1A, RBL1, RAC1, MKNK1, MAML2, INPP5K, IKBKG, PIAS4, PPP3CC, MAPK14, FGF21, MAP3K13, CTBP2, RBX1, HDAC1, PIAS1, BST1, AXIN1, INHBB, KAT2A, JUN, CHRD, DUSP3, PIAS2, CRKL, APH1A, DUSP1, AMH, ABL2, IL3RA, PIAS3, MRAS, RPS6KA5, PIK3R2, NUMBL, NCK1, GRB2, SPRY1, AKT2, TAB2, IL15RA, NFKB1, DUSP10, FRAT1, BAD, GNAS, CDKN1A, CASP9, SIAH1, FOSL1, CHUK, CSNK2B, P2RX7, RAF1, DVL2, GNAQ, SMAD3, MAPK1, IL24, MAP2K5, JAK2, DUSP9, ADCY7, ATF4, DGKH, NR4A1, MAP3K11, ARRB1, BTRC, RPS6KA2, CSNK2A2, FZD5, MAPK8, DAXX, PIK3R3, CCND3, RELB, CSNK1A1L, HSPA8, MAP2K2, SMAD4, HSPA6, SENP2, PAK6, GADD45G, STAT3, NUMB, GADD45A, DAAM1, E2F4, CALML3, TAB1, JAK3, PRKAA1, EP300, CDKN2B, DDIT3, HRAS, NOTCH3, RELA, HSPB1, IL12RB1

Column: msb201167-s10.xls-S9-Unnamed_4
Caption: Supplementary Table S9
Genes (103): RBL1, TCF7L2, MAP3K20, RHOA, ULK2, CSNK1E, E2F4, STAT6, NFKB1, NUMBL, FAS, PLA2G3, TNNC1, HSPA8, IL15RA, PTK2, IKBKG, FGFR1, IL3RA, ID1, PIK3R2, NCK1, RAF1, GRB2, SIAH1, MAP2K5, PIAS4, CTBP2, STAT3, MKNK1, VEGFA, SMAD4, PIAS1, IL7, SOCS4, EP300, VANGL1, MAP3K11, PIAS2, CSNK2B, DVL1, TNFRSF1A, JAK3, BTRC, FGF7, SOCS3, CSNK2A2, SPHK1, RBX1, HRAS, MAPK14, P2RX7, DAXX, HSPB1, HSPA1A, MAPK1, RPS6, STK3, MAP2K4, FOS, PAK6, INPP5K, CDKN1A, TRAF2, RAP1B, IL15, SFRP1, WNT7B, STAT5A, CALML3, MAPK6, RPS6KB2, SPRY1, HSPA1B, STAT2, MAPK8, PPP2CB, SOCS2, SMAD3, IL24, STAT1, FRAT1, GNAS, PRKAA1, STAT5B, CISH, DUSP9, RELA, RPS6KA5, NFKB2, RELB, TFDP1, TRAF6, TAB2, TGFBR2, NR4A1, SKP1, PIAS3, DUSP10, MYC, TBL1X, PXN, WNT2

Column: msb201167-s7.xls-S6-Unnamed_1
Caption: Supplementary Table S6
Genes (166): CCND3, HPD, ADH6, IRF7, APH1A, BIK, SHANK3, VDR, FGR, RCVRN, PRKCI, MAPRE2, STAT3, TANK, TGM2, KRT18, EP300, SMAD3, POLR1D, SGTA, ATF4, TP63, CYP2E1, DUSP9, POT1, GIT2, HLA-DMB, HOXA7, SUPT20H, CDC5L, SKP1, SHKBP1, BRCA1, CFLAR, ABCC1, GLUD1, EFNB1, NUPR1, TNFAIP3, ABCA5, COL2A1, MDM2, KEAP1, YY1, RIOK2, YY1AP1, CDK4, LMNB1, DIABLO, RELA, RCHY1, MAPK10, CASP8, MAFG, TXN, JUNB, MAPK7, ABCC2, TNIP2, YWHAZ, PPM1A, TXNDC11, KHDRBS1, AOX1, ABCC6, ARFGAP1, STAT1, DNAJB4, MAPK6, NFKB1, GOPC, PLG, NFATC4, TFAP2C, ERBIN, CORO1A, CTBP2, GRN, CLU, TNIP1, MAPK8, NUCB1, PLA2G12A, PIAS3, ECH1, YWHAQ, SETD7, CDKN1A, KPNA2, RPL11, HIVEP1, ARHGEF5, IKBKG, BICD1, ARRB1, AKT2, CHRD, ARFIP2, NUMBL, DDC, NPM1, RXRA, RGL2, GSDMB, LAMC3, IL15RA, SOCS6, GJB5, CAPNS1, CSNK2B, STX11, TMX1, GRB2, AXIN1, CCND1, BTRC, RIDA, SERTAD1, FN1, CHEK2, MYD88, RBMX, TXN2, GNB5, BAG6, DAXX, ABCG8, SPOP, BAD, NFKBIA, YTHDC1, FBLN1, UBQLN1, PPP2CB, KPNA3, TCAP, EEF1D, SSU72, SMAD4, PHC2, PRDX4, RELB, MAPK1, TRAF6, RNF31, BPGM, HNRNPM, SNX13, CDC25A, CAMK1D, KRT8, NR4A1, HNRNPK, RBBP8, BATF2, GPX2, IL15, ISL1, SMARCD1, RARA, GK, PIN1, SNRPD3, GUCY1A1, CALCOCO2, NFKBIZ

Column: msb201167-s3.xls-S2-Unnamed_2
Caption: Supplementary Table S2
Genes (1630): GPR20, CSNK2A2, TMEM45B, IKBKG, CHCHD4, ID1, AKAP19, PDCD6IP, SOCS6, TRIM8, FLOT2, ABCD3, PLA2G3, TMEM253, RAP1B, NDUFAB1, SPOP, CDK2AP1, SIAH1, CD247, YY1AP1, CLK3, ATXN2L, FHIT, NRP1, CDC45, DDOST, ATP6V1H, DBP, RPS20, MAL, IFT20, PRCP, LARP1B, FCER1A, LAT, BCL10, APOA1, CDC5L, GAA, SRSF1, TFIP11, LBH, SGTA, CDC6, ACADS, DDX47, CDK2, AGR3, PRKCA, CHERP, FNDC4, UQCR11, PPP1CC, COXFA4L3, ALDOC, MAD2L1, PUF60, TAB2, NME1-NME2, CDKL3, CD81, MAP1LC3B, DHRS7, MT-ND4L, ANKIB1, SUMO2, FGF21, BAK1, CLNS1A, ULK4, ESRP2, DMRTA1, EIF1B, EIF4G1, CPLANE2, E2F4, GRIA2, AURKB, BST2, PTPN5, CXXC5, SOX12, CD83, ITGB5, RCN2, EEF1D, LRRN2, SKIL, ADSL, CYLD, GTPBP3, CBFA2T3, LDHA, GPX2, DCTN2, EIF4G2, LAMTOR3, GSK3B, SETD2, EGFL7, DAXX, CASK, AP2S1, CDH2, GLS2, RBBP4, ACADVL, PRDX4, FARSA, CASP6, BMF, DNAJB4, EPHA2, SSX2IP, IL12RB1, CLU, GSS, KCNK1, RPL10A, LAMP2, ALG9, EXTL1, MYOG, EPB41L4B, RIPOR2, PRKAA1, HBS1L, ACSL4, SET, CD320, ASB10, B3GNT2, ELOC, HOMER2, IFTAP, DAO, CALML3, ATF4, PSMC4, ACTN2, HSD17B4, ATP4B, CLK2, DUS2, BANP, CD33, TIGAR, NME7, RPS14, TPRN, PPAT, CCNE1, ABL2, CXCL2, AMBP, DNAL4, CYP2C9, RELA, SERINC1, NFYC, GRK6, CXCR4, RPL4, CBX5, CAPN1, NFE2L2, ARFGAP1, VEGFA, CDCA5, ZNRD2, EFNB1, PHF10, ELN, ALDOB, APOC3, RPS15, BEGAIN, CHST4, DDX1, DGUOK, TRA2B, PTK2, HNF1A, NFRKB, IL3RA, REL, PDLIM7, CD1A, MAP3K11, COL6A2, ALDOA, NFKBIA, MSX1, CRKL, POLD2, MLH1, HK3, ATP5F1E, THAP1, ACTR3B, NPY, MVP, NFKBIB, CD36, CLEC18C, CHST1, C1QBP, LAMC3, GADD45G, CFHR1, CD2, RACK1, RAPGEF5, GTF2H1, CCL14, CA14, CASC3, EGFL8, STAT3, POLR1D, TRA2A, ARFGAP3, ING4, SNX1, CERT1, RPA2, APH1A, MEST, CCHCR1, CALCOCO1, FBXO28, GPX4, HPD, RBM38, SIK1, CKMT2, HLA-DQA1, ADORA2B, CD4, AOC3, AGO1, GTF2E2, JAK2, BAHCC1, SLC35A3, DEMA1, FOLH1, ELF4, SRSF11, CDK7, ADH1A, CBX1, MCM3AP, CCNI, HNRNPUL1, EHD2, P2RX7, PRKAB2, HPX, SHARPIN, EDC4, FRAT1, UGP2, DDX52, BIK, SETD7, UCK1, FOXM1, PELI2, MRPL23, CUL3, AIP, HGS, ALG12, ETV5, KAT5, ADH6, SUPT20H, ACY3, HSD3B7, FOLR1, ILK, DNAJB9, SLAMF7, RXRB, SQLE, KDM2A, C3orf38, CDC25A, FOXJ1, PAICS, CUL1, GRIPAP1, CHRD, CD74, CAPN11, CYP2J2, LSM7, DHRSX, GIT2, AURKC, TMED7, BCL2L12, ICOS, EEF1A1, MED19, AGT, SNX2, CAMP, IL24, ANKH, PKN1, RNF31, GNB2, MAPK1, CHD8, JUP, AK3, NKD2, GORAB, NFATC4, MAP2K4, HIVEP1, POMGNT1, MDM2, SPATS1, OIP5, BCAT2, SLC22A2, DDX56, CASP4, DTX1, GMFG, SOCS2, PHC2, MIF4GD, AHCY, ADAMTSL4, AATF, CDO1, NELFCD, SMARCD1, FBXO7, DEPDC1B, ETV7, C1QB, EPAS1, DLX3, ARHGAP1, CDK11A, HLA-DRB3, EPHA7, NOD1, NLK, FBLN1, SMYD3, FBXO25, NR1I3, EIF6, SLC37A3, ATG101, GNAI1, PHF11, GCH1, F11R, GNPTAB, CLIC1, SDC2, CNOT4, RELB, BNIP3L, ATP5MC2, IRAK2, ASB3, OASL, CHMP4C, DEAF1, NMNAT1, IRF5, ENTPD2, ANKHD1, AFTPH, GNAI3, GATA2, KIR3DL1, B3GALT2, CRY1, CSNK2B, ECI1, CD8A, TOLLIP, UQCC2, SENP2, ILRUN, LMAN2, PDCD6, HSPA1A, DECR2, DDC, COPB2, MAFF, CRADD, FBP1, CLTA, TF, A1BG, SEZ6L2, LTBP4, MACIR, PFKL, MRPS31, PPM1A, CDH7, RBBP8, FYN, DNAJB6, SLX1A, FKBP11, EGLN3, PRKAB1, RCVRN, ETS1, MXD4, IFNAR2, PARP4, PROS1, NAGPA, POT1, CEBPE, TFEC, EP300, SERPINF2, CAV3, ADK, HSH2D, GJA5, B3GALT4, LACTB2, CCNH, TMEM37, PIN1, NOPCHAP1, PIAS3, CDCA8, TCOF1, ANP32B, CYP2W1, COX6C, MCPH1, CMSS1, SLC1A7, DUSP9, NME4, GPR3, ACAA1, HADHB, BUB1, NEK3, FADD, CAMK1G, BUD31, HSPA13, SUGP1, GRN, GALNT6, ASL, STAT5A, ACSL1, MBIP, CALM2, RAPH1, PTGES3, CKS2, PLA2G12A, MTRES1, FCAMR, BPGM, PLK4, GLRA2, G0S2, LAMP3, ARRB2, C11orf71, EPS8, CDCA7L, BTK, FOSL1, RABAC1, PVR, BCL11A, TCIRG1, MLLT6, RRAS2, HSPA8, HCK, NDUFB8, BNIPL, GPR22, ABCB11, NME6, GZMK, SMAD3, GLUD1, FBXO38, RPS29, IL22RA1, ACAT1, CTPS2, ARIH2, CYP3A4, CYP3A5, LTB4R, HLA-A, LAMB2, EXOC5, LAMC1, CTH, IHH, SULT2A1, HOXA1, APCS, TAX1BP1, PRR12, DNM2, BAG1, RCAN2, ATP6V0D2, CCR5, PML, AGO2, UMPS, IRAK3, AOX1, CNNM3, FBXL5, CREB3L4, SDC4, CLTC, RPL37, IKZF1, LSM8, SIAH2, C1R, NKAPD1, PIAS4, DHRS2, IL15RA, RPS24, STK3, CAMK1D, POM121C, DHODH, IWS1, HBP1, TPTE, NCOR1, FUS, MDFIC, RPL6, ABCD1, IGBP1, GRAMD1A, NAE1, DCD, HSPE1, MAST2, PLA2G1B, PKM, ARSA, PSMG3, GNA12, GRB2, NLGN3, MAK, MAPK9, RPL11, CTNNAL1, ABCA1, PSMD9, HOMER3, RBMX, CCNG1, FGF18, ATP5PB, MRPS6, MMRN2, FAU, ECH1, RASSF7, MECP2, HOXB7, PLK1, RCN3, ATF7IP, OS9, PAIP2, HLA-C, MAOB, ECHS1, RBM6, BICD1, CREB3L2, ANXA5, NR0B2, CCDC22, MIS18A, GEMIN4, MTUS1, NEK6, FLNC, CASP9, ARNT2, KPNA3, CWC15, POLR1C, EPS8L2, DGKH, MAX, ATP6V0C, CDK3, PPP2CB, CRK, ZHX1, AMH, PROSER2, CSNK1A1, CYP4F11, AP1S3, LMO7, DYNLT1, ECM1, MYOD1, PRRC2A, FAHD1, CISH, FGF7, IREB2, CDKN1A, KIFC3, PEX19, MMP14, BAG5, SLC7A9, COPB1, CETP, SIX1, RXRA, MIA2, SLC39A7, CDR2, AMY2A, NAPB, CFB, GLUL, GABRB1, TNFAIP3, AFP, CD99, RFX6, GPATCH8, PLAC9, AZGP1, CYB5A, PIAS2, TANK, NUCB2, CDC42, EIF4E, AP1B1, ANKRD17, ACSM5, DNAJA1, LDLR, MKNK1, DCTD, FRYL, RNF114, GKAP1, ARF4, RPH3AL, RBL1, KIF20A, FAM171B, CAPNS1, CHMP5, DKKL1, MYL4, PRMT2IP, DDX54, BRSK1, MIF, DVL1, ALDH2, TNFRSF1A, GFER, HES1, MSH3, DUSP14, PPP1R12C, AIMP2, EGLN1, FEZ2, DAPK3, ACTB, ARHGEF5, ALCAM, TSN, CDKL5, ACAT2, RAN, MAPK10, NME1, BUB1B, HSP90B1, FADS6, CTSL, MPP3, DDX50, TNFRSF1B, THAP11, LYRM1, WASL, DEDD, ORM1, HSPA5, GSTP1, C1QA, HMOX2, ADAMTS4, NHLH1, DIABLO, OPTN, GNB5, ALG8, BAD, ACY1, PSAT1, LZTS2, CORO1B, ATP6V0A1, APOB, SKIC2, CA4, ATF2, FGFR2, PHGDH, AGPAT2, EPHA8, APLP2, FFAR2, BMP10, GBA3, LY6D, ATP12A, PIK3R2, GADD45A, AP3S2, RHOA, ORC5, GTF2B, COX6A2, GCAT, GNPNAT1, NFKB1, COPG1, LSM3, CCND3, CD86, ATP5F1A, MAD1L1, CD6, HLA-DMA, ARL2BP, RASGRP3, WAS, CYP39A1, SOX6, F7, HBG2, ZFAND4, F8, CREB1, B3GALNT1, PEG10, HNRNPM, RHBG, CYFIP1, ALDH1B1, KHDRBS1, CASP8, MSTO1, CDK11B, MT1M, LBP, CHD1L, BNIP3, CORO1A, HNRNPK, CAPN10, GFAP, RPA1, CCBE1, ADAT3, CKAP4, RALGDS, SLC10A3, HOXA11, BMX, DLX4, CIRBP, GABARAPL2, LUC7L, HMGN1, ADGRL2, CD200, CHMP2A, HOXA7, CHMP1B, GRB14, PIAS1, HDGF, DCK, NAP1L2, GNAI2, GNAS, ITPKC, GNAQ, CASP3, PSENEN, HTRA1, POLR2L, MTA2, CETN2, NDUFB2, PAX8, KLC4, ATP6V1G1, SLC33A2, POLR2I, ITGA5, ATF6, RCHY1, HELZ, MYD88, BLZF1, SOX13, CERS2, HLA-B, MYB, NR1I2, PSMA7, KIF3B, PRDX1, ODC1, BRCA1, MYO5C, MTMR6, ARRB1, IMMT, APOE, CYP4V2, GALNT15, PNPLA3, MAPK11, WASHC3, RPS6KA5, DDB1, SUOX, ARF1, ESRRA, CCNG2, LCP2, CDK5RAP3, C1orf122, SDCBP2, PHB2, SMAD2, DOCK4, CD2AP, EZR, ELAVL4, SERPINA3, CLIC4, ECHDC2, ELF5, CLGN, ULK2, LTBP3, NMT2, FAS, GORASP2, AGXT2, APOBEC3C, HLA-DMB, ADAMTSL2, HP, FOXP1, NTRK2, NONO, CPNE1, TAP1, ALAS1, CD14, RAPGEF1, IRF1, ALDH4A1, IGF1R, CALM1, RPL7A, DCAF4, FN1, DDX24, SERPINA2, SCAF11, MEF2C, GPAT4, ID2, CCNQ, ARL8B, OGDHL, CYP2C18, ABCC5, SORBS2, CLDN12, PMM1, IL15, RARA, CTNNA3, CHUK, GNL3, TXN2, HDAC1, JUN, GCNT3, IRF3, ATN1, NFE2, AHR, MAP3K8, AQP11, INPP5K, NFKBIZ, DUSP1, CDC37L1, TAB1, MLKL, IFNGR2, RAB7B, ARFIP2, MYBL2, NR3C2, DEGS1, CAMK2D, CYP51A1, GLO1, ABCA5, ADA, CLK4, SPI1, ACTC1, CYFIP2, FOXA1, SNRPD3, KDSR, C4BPA, MYL2, ELMOD2, RASGRF1, RAC1, MORC4, MAPK14, RPL3, DEPDC7, SLC61A1, NFYB, SPG7, MAFK, NHSL3, JTB, TPM3, GK, MAGED1, CDK12, CDK9, PPP3CC, LSS, MSANTD2, DPAGT1, FASN, BATF2, POLR3F, GCGR, RIOK2, HLCS, HSPA1B, CDKN2C, DLX2, RACGAP1, PSEN1, COX11, PRKD3, RGS16, REEP6, CDKN2A, GFPT1, HNRNPA1, MMP1, RAF1, MAPK7, NT5C3A, GANAB, YWHAZ, NUPR1, FBXO5, MRAS, CFHR3, BUB3, DGAT1, ARL2, FJX1, CORO1C, PAK2, NDUFS3, PAH, KBTBD7, TRAF6, BTRC, CARM1, KPNA1, AQP5, ARPC5L, WFDC1, DNPH1, DCUN1D5, DYNLL2, GLYCTK, BTBD6, PMF1, NUMBL, RRAGC, ALOX5AP, SRI, GBE1, KRT18, POR, OAZ1, MAP2K7, RIDA, PLSCR1, RARG, SGK1, APOA5, NUF2, THAP8, ESS2, ACTN4, TINAG, CHEK2, PTAFR, LDB1, KRAS, OAS1, RASSF5, L3MBTL2, DCLK2, GALNT7, NIPSNAP3A, ELOVL3, SAFB2, G6PC1, GYS2, GSPT1, ARHGEF11, CASP2, NIF3L1, CDKN2B, CXCL12, DIXDC1, NOMO2, DGKE, OLIG1, GLTPD2, CSNK1A1L, GYG2, SNX13, ADSS1, FAM120B, CYP17A1, ADH5, FBXO6, SAR1A, ADIPOR1, KRABD3, BTN3A3, LMO2, KIFC2, ALDH3A1, ARNT, ASAH1, CDH18, CD7, LAMTOR5, RAB11A, AKT2, FOXA3, CDS2, NPAS2, MITF, GSDMB, ANKRD28, IDH2, ESX1, CYP27A1, SERTAD1, MYH9, MT-CYB, ANAPC5, IDH3A, MBNL1, CASP10, PDE4DIP, GCLM, CFH, CPEB1, MED27, BAIAP2, FBXL8, SOD2, EBP, ZBTB16, UBE2I, DEFA5, NTPCR, RNASEH1, LPXN, ADHFE1, ITGB1, HADHA, COX17, CACYBP, SCG2, NR2F2, MYO5B, MPZ, GSTA1, PCK2, DTYMK, EPHX2, RAB40B, BCL2L11, MAP1LC3A, COL2A1, RPS27, GAREM1, CDK5RAP2, NR3C1, NCAM1, EPHB3, CCT7, TMEM268, ENTPD4, CFAP20, JAM2, CPOX, RABEP1, GRHPR, CDC7, PRDX2, ADORA1, BTAF1, OFD1, RPS2, POLR2D, AZIN1, RBX1, ATF5, MAP4K4, GATA1, BARX1, CEP164, BCAR3, PSMA1, MT2A, BEX3, RAB5A, HNRNPC, NDUFS4, RIC8A, DKK1, PTN, CD300C, EVI2A, ABI1, ASMTL, ZFTRAF1, STX11, COMMD3, PEX6, UBE2G2, PCNA, DCPS, GNPAT, RANGAP1, CD93, B4GALT2, MPRIP, CALU, RAB4A, B3GAT3, MTRFR, P2RX4, PILRA, GRK2, GPRASP2, ATOH8, MYOT, RGS14, EWSR1, NOMO1, ALDH7A1, DLAT, APP, DICER1, PDZD11, ARMC1, GRIK2, YWHAE, DIDO1, MAP2K2, CALCOCO2, NAP1L1, DAPP1, TGM2, IL13RA1, MED20, CASP8AP2, AXIN1, CBS, CLDN7, AKAP9, COPS5, CREB3L3, HGD, E2F2, KPNA2, IL1RAP, DUSP22, GART, DPYSL2, PDK2, NKIRAS2, KCTD5, FZD5, BCL3, ERCC3, FGR, EIF5A2, ENO1, MOCS1, BST1, CBFA2T2, CCDC107, FOXB1, TCP10L, IVNS1ABP, GMNN, PSMA3, EGR2, MAPK6, LYAR, ACSS3, ELAVL1, NPM1, RPL14, HHEX, ARSF, PRR7, TRIM28, RBM15B, HRAS, C3, BCKDK, SERPINA5, CCNC, CSNK1E, TBC1D2B, RPL13A, CLPTM1L, SIPA1L2, CEP19, CDC27, CYP2E1, SPATA20, PTBP2, GFRA1, NOP53, EFNB3, BCAP31, NR1H2, NUCB1, MCM2, CFLAR, EFEMP1, RLIM, MT-CO3, ABCG8, ASXL1, ELK1, HRG, FUT9, GJB5, RNF181, BDNF, ISL1, ADH1B, NME2, ADH4, VCP, RPS9, GAPDH, FLAD1, KEAP1, ABCB4, LIG4, HSP90AB1, MT-ND1, CYBA, MAP4K1, ACVR1B, PFKP, ZBTB7A, CPTP, TMBIM6, KIFAP3, RPSA, AGO3, GCC1, CDH16, GSKIP, UBP1, FCHSD2, U2AF1, CEBPA, PBXIP1, CST9L, SP100, PRMT2, ABCC6, ARL14, MRPL44, CEP120, COPS6, CAT, PRKCSH, ATP5F1C, ADTRP, ADCY7, KLF11, RCOR3, DDIT3, CLEC7A, CDC16, ASCC2, HLTF, ARAF, EXT2, TRAF1, NCK1, PDGFRA, MAFG, ABCF2, GPHN, BLVRB, B3GAT1, CAMK2B, CCND1, B3GNT5, NRAS, DUSP10, RAB1B, GTF2I, ACTN1, ANP32A, PROX1, PARVG, ACTR2, ATP6V0B, HYAL3, CSNK2A1, BHMT, HAX1, HDAC6, TINF2, TNNC1, NECTIN2, RAB5B, APPL1, MAP3K13, PIDD1, BIRC3, CCDC14, BTG1, RHOXF1, ADNP, CPT1A, ABI3BP, PAK6, BAG6, PTTG1IP, GNMT, PEPD, SPIB, HSPB1, CBLC, MAPKAPK5, NUDT15, SEPTIN10, AIG1, ARMC7, A2M, ASGR2, CWC25, ALDH1A1, NPY5R, OLFM2, HIPK2, HSP90AA1, SRRT, DDX49, FCGR3A, HNRNPF, MT-CO2, CYP4F12, IGFBP7, NUMB, CROCC, MAFB, HACL2, PRKAR1A, NKIRAS1, ITIH4, DVL3, ADCK1, SPRY1, CLDN15, LMNA, PRKACB, GLRX5, PHF20L1, ERO1A, ABCC1, FAM3A, JUNB, ABCC2, DMRTC2, EPHA3, ERBIN, SLX1B, ACTG1, CHMP1A, HOXC4, C6, PRDX3, BET1L, DPH3, HSPA9, CUL5, LAMA4, GNB1, GP2, REPS1, PRRG4, CD68, UBQLN1, LSR, SMAD4, THAP2, GULP1, MTF2, GLRX, TP53, MTAP, POLR2G, MNAT1, RPS19, HOXC10, CTBP1, APMAP, CCL5, RPRD1A, POLR1B, NHERF1, KLK8, ORM2, FHL2, GOPC, BMI1, NFKBIE, SAV1, CTBP2, PLG, BIRC2, DYNLL1, KCNK4, CCL20, CMTM4, SERPINA1, RIF1, CREB3, MAP2K5, CSTPP1, MYC, MAP3K7CL, DARS2, CREM, AP2M1, FNTA, NXF1, KLF15, CLDN1, INSR, MAPK8, PRDX6, CDK17, RAD51, ASB8, RBM18, NR4A1, IPO5, MEIS1, IRF9, FKBP7, FOS, ASB7, SNX4, AHSP, ASH2L, RPL30, CHEK1, LSM4, GABRA3, CRP, DCTN6, LNX1, FTH1, SOCS4, ENOX2, ABHD6, BCAS2, GABPA, KIF1C, HADH, BTBD2, BTBD10, GSTK1, INTS11, GOLGA2, CXCL14, MRPL12, TESK1, CDKN1B, DUSP3, IL2RG, GDI2, CYB5R2, GUCY1A1, ABCB1, GATA6, PINX1, ADCK5, EIF5, ITPRID2, ALDH6A1, CPB2, ERRFI1, RUVBL2, SOCS5, FARP2, PHLDB2, ADAR, AP4S1, GCFC2, KIF2C, SOX5, ATP6AP1, UGDH, INO80E, AAAS, TCF7L2, PSKH1, TNIP1, DMPK, ASS1, KANSL2, MEF2A, HOXB9, ADAM22, LYRM4, IBTK, ASAP1, ASGR1, CENPC, ANAPC11, EHD4, IL17RB, BHLHE40, LMNB1, CDK4, SOCS3, CHST10, CCL22, MACROH2A2, HDAC4, PLEKHA4, SSBP2, CXCL8, TLK1, CA1, DVL2, CXCL9, STAT5B, SLC25A47, EIF3E, IKBKB, SRSF4, ENAH, AP4M1, MUL1, ANXA8L1
